Source: Rummagene, which extracts columns of genes from supplementary tables. Genes are given as human symbols even where the study used another organism, and not in the table's order.

Genes (63): ACSL1 ADAMTS20 AGAP3 AMPH ANKRD10 AP3B1 ARHGDIB ASIC1 ATP11B CCM2L CEP70 CLCNKB CMTM7 COX7A2L DAO FAHD2B FAM89A FBRS FIGN FLVCR2 FOXN3 FRMD1 GALNT12 GNAL GSTT4 HAL IFITM3 IL36A KIRREL1 KNTC1 LHX3 LMNA LRG1 METTL1 MYC NBPF20 NEIL2 NRXN2 NWD2 ONECUT2 OOSP2 OR2V1 OSBPL5 PACSIN1 PITPNM3 RALGAPA2 RNF215 RPL38 RSL1D1 SLC24A4 SLX9 SNF8 SNUPN SOHLH1 SPINT2 STRA6 TMEM175 TMEM229B TUFM UBLCP1 URGCP-MRPS24 ZNF148 ZNF770
Column: nutrients-12-03697.nxml--Gene_Symbol
Caption: distributed among 18,627 genes, this with either the inclusion of SmartSVA (Table 4 and **Table 5**)  Differential methylation of island-related and promoter regions associated with individual genes at FDR < 0.05 (based on SmartSVA method) 1ADAMTS20OGFR-AS1MYCTMEM229BTUFMAMPHLMNASLC24A4URGCP-MRPS24LRG1LHX3SPINT2RPL38ATP11BZNF148RSL1D1NRXN2ONECUT2ANKRD10OR2V1ACSL1LINC01168GNALFBRSTMEM175CCM2LFOXN3IFITM3ASIC1FAHD2BZNF496 (2)AGAP3KNTC1PACSIN1FAM207ARALGAPA2KIRREL1SNF8FAM89ANWD2GSTTP1SOHLH1HALSTRA6UBLCP1CLCNKBDAOARHGDIBIL36AZNF770PITPNM3FRMD1FIGNOSBPL5OOSP2LOC100130673FLVCR2GALNT12METTL1CMTM7SNUPNCEP70COX7A2LNBPF20AP3B1LINC00649 (1)NEIL2RNF215

Paper: PMC7761449
